Paper: PMC11364871
Gene lists read by software from the paper's tables and supplementary files (Rummagene). Names were converted to human gene symbols, whatever the organism studied; row order is not kept.

Column: 41467_2024_52023_MOESM1_ESM.pdf-2-Alternate_1
Genes (9): CXCL11 CCL3 CCL5 CCL17 CXCL1 CXCL2 CXCL9 CXCL12 CCL4

Column: 41467_2024_52023_MOESM4_ESM.xlsx-Fig_2d-Unnamed_1
Genes (13): CXCL11 IL27 CXCL10 IL7 TIMP1 CXCL12 CXCL1 CCL5 CCL2 IL2 IL17A IL1RN CXCL2

Column: 41467_2024_52023_MOESM4_ESM.xlsx-Fig_5g-Unnamed_2
Genes (26): CD4 IL1A CCL22 PDCD1LG2 CCL2 TIGIT IL25 IL1B IL10 CCR3 CD27 CXCL3 IL13 CCR7 CCR4 CCL24 CASP1 CD19 LAG3 CCL17 CCL8 CCL3 CCR10 PTPRCAP CD3G IL27RA
